Paper: PMC7516080
Gene lists read by software from the paper's tables and supplementary files (Rummagene). Names were converted to human gene symbols, whatever the organism studied; row order is not kept.

Column: Table_5.XLSX-Sheet1-Unnamed_1
Caption: these genes are hereafter referred to as “immune genes” to simplify the text flow. **Table S5**  Click here for additional data file
Genes (102): C1QC, HSPA5, IRF2, BANF1, CASP3, SIKE1, NFKB2, DHX58, ING2, NFIL3, IRF5, API5, CD274, CCR3, DEDD2, MTDH, IRAK1, CD226, MAPK3, POU2AF1, MMP25, IRF3, TAP1, SPPL2A, BCL7B, RIPK4, GPR183, CCL21, XAF1, GATA1, TRAF4, B2M, LCP2, TIFA, PIM3, CPT1C, CD276, MYD88, STAT4, BLNK, ILF3, SUDS3, BCL10, TXNIP, MX2, BCL6, BCL7A, TAPBP, FBXO9, CD4, STAT2, FOXO1, PIMREG, TNIP2, TIPE2, IRF7, CD68, IRF4, HSP90AB1, DAPK3, DNM1L, PRUNE2, GATA3, IRF9, CISH, STAT1, CIDEC, IFI44, NFKBIE, CCR6, ATRAID, CXCR4, TYRP1, IL2RB, RTP3, FYB1, TBK1, ALCAM, TAGAP, LAMTOR5, GLIS2, CHUK, TAB1, PPBP, IL4R, IFIT5, CCR9, C1QB, SPON2, IFRD1, CCL19, APIP, HAX1, AKTIP, RBMX, MYC, CD40LG, CXCR3, SOCS1, FOXP3, STAT3, BRCC3
